Paper: PMC7714959
Gene lists read by software from the paper's tables and supplementary files (Rummagene). Names were converted to human gene symbols, whatever the organism studied; row order is not kept.

Column: Table_2.xlsx-GSE114647_up-symbol
Caption: DEGs of datasets GSE114647  Click here for additional data file
Genes (612): COL1A2, PXK, DPYSL4, LGALS1, SSC5D, RILPL2, DIRAS1, HLA-G, SYCP2, CMBL, PHYH, ERAP2, KLF6, LRRC3, SLC25A18, NPFFR1, SNAP25, MAGEH1, GLUL, TNNT1, PCDHB15, DDAH2, KCNH2, DTX3, ROBO3, NKD1, ATF7IP2, WDR18, IRX3, PCP4L1, MT1E, GUCY2D, PON3, MT1F, UCN2, LDHC, ZNF235, HLA-DOA, NME4, ATOX1, PDGFA, DUSP9, BMP5, CIB2, SALL4, ABLIM2, NT5M, OLFM1, SPARC, KLF12, BLVRA, SH2B3, CHRNB4, CD53, PALM, PCDHGA4, PCDHGA3, MMP24OS, CYP4V2, SLC19A3, FILIP1L, STING1, PCDHGA9, SYNGR1, SERPINB6, SSPN, OASL, SP6, SOX12, SARM1, NACAD, TMEM17, TMEM130, PRKAR1B, MESP1, PTGDS, BSCL2, LPAR2, FBLN7, PODXL2, CCNA1, KCNK3, SORCS2, CA9, CREB3L1, LHX2, IGSF8, CTSD, TCEA3, SRRM3, LDB3, SATB2, NDUFA3, ZNF311, TRIP6, TGFB1I1, UCP2, UMODL1, PCDHGB1, HPCAL4, FTCDNL1, MDGA1, FAM20C, ZFP3, CILP2, ACOT4, KLHDC8B, COPZ2, GNE, STX1B, CAPG, SYT5, AFAP1L2, CTF1, CAVIN1, IDH2, FBXW4, TRIM9, GPAT2, ADAMTS14, LRP12, TMEM255B, TOR4A, HOMER2, PSG3, DECR1, SMARCD3, RHBG, GXYLT2, EML1, RSAD2, ZNF331, CT45A2, PARP6, KIF5A, RASGEF1B, ZBTB7C, RTN4R, OBSCN, CALCR, INSM2, CELF5, GABBR1, CD14, GADD45B, GMPR, SLC16A2, RAET1G, HES2, ZNF714, IFITM2, PCDHGB7, PSMB9, ZNF334, ABLIM3, DYNLRB2, PTGR1, CEP68, UCHL1, ZNF502, EIF4E3, TOX2, GBP5, PCDHGB3, ZSCAN12, SALL2, XKR6, C10orf67, SAMHD1, ABHD15, GATM, L1CAM, TLR5, ZNF677, ADPRHL1, ABCG4, ACTRT3, OPRL1, TMEM38A, ALDH1L1, ACP7, PTCH1, HORMAD1, EHHADH, HLA-DRA, APOE, FAM78A, VAX2, EXOC3L4, KATNAL2, ANK1, SLC2A3, CPLANE1, MESP2, F10, DLC1, EFHC2, SPOCD1, FBXO2, LOX, NXPH3, TP53I13, GSTM3, BMERB1, FBXO44, COL5A1, FAM171B, ESPN, TMPRSS6, NT5DC2, NPBWR1, PDLIM4, PLEKHO1, AKAP12, ZNF676, N4BP3, PCDHA6, DNAJA4, ZMAT1, ACR, ZNF572, FLVCR2, COL9A3, TMEM121, MYADM, GJA1, TRIM59, CT45A5, SIRPA, LYNX1, GRM6, NES, KCNQ2, CCDC116, ANXA6, OTUD7A, IL16, PYGL, B3GALNT1, BCL6B, PSG7, ZNF135, TTYH1, COL6A2, ARMCX4, PSG9, ARHGAP29, THBS3, CDH16, RAPSN, OLFML3, ADPRH, PCDHGA1, TTC7B, ADORA2A, OTUD1, COL26A1, ASB13, TTC28, SLC2A5, PTPRN2, GPX3, VIM, TMEM145, VWA5A, SEC14L2, HAGHL, ADAMTSL4, GPR87, PCDHGB4, GPNMB, CPNE1, NHLRC1, JAKMIP1, AGT, ALDOC, NENF, CORO6, HSPB7, GRIN2A, CA12, RIMBP3, XKR9, CEACAM19, CACNA1B, ZFR2, METRNL, IGSF9B, PAOX, KCNAB2, TENT5B, CES4A, CDC42EP5, IFIT3, GNAZ, CKMT1B, RANBP17, COL6A1, IL1RAP, TLN2, MT1X, CACNA1H, CD19, CYP27C1, BOK, AIFM2, MADCAM1, NTN3, SPTLC3, NXPH4, AMDHD1, CYRIA, PCDHGB6, PCDHGA2, SUGCT, ZNF365, AKR1E2, COBL, FAM50B, LENG9, CCDC3, FZD7, GREB1, NLRP6, JPH2, TNFRSF11A, EXT1, LXN, RAP1GAP, ADAMTS13, ANKRD33, TRIM6, MAP1LC3A, NME5, KIF12, DPP3, ACOT1, TRPV6, MYL9, HLA-DPA1, DUSP23, ZNF287, C1QTNF1, TNFSF12, NR3C1, ZNF469, HRK, RGS16, PLXNA4, SLC38A5, LPCAT2, SYNC, SLC7A8, PLCD1, TRAPPC6A, TNFRSF19, PCDHGC5, KDELR3, ZMYND12, SVOPL, ULK2, LCT, PTP4A3, APH1B, TMEM225B, RIPOR2, AZU1, RGS11, MGP, ZNF880, MAN1A1, CHST15, PINLYP, RARRES1, CCK, NUDT17, HFE, SLC5A5, PSG4, HTRA3, PCDHGB2, PSTPIP2, PEX11G, ZFAND4, LOXL4, PRAME, SYNGR3, NFAM1, C2CD4D, OR10H1, HOXA7, ITGBL1, ECHDC3, SCN1B, PDE6G, USP6, PHLDB2, TMEM37, FOXI3, FBXO27, ACTN1, UNC5A, HSPA12A, PKD1L1, MMP14, IAH1, ZNF32, HSPA2, DLX3, LRFN4, RNF144A, ZNF354C, SEMA4G, OSBPL6, ZNF655, ZMIZ1, CDYL2, PDLIM1, STOX2, GATA2, GLI3, RADIL, APLP1, TOP6BL, CIITA, FBXL16, NTNG2, PPP1R3F, CYP1B1, FAAH, FBXO6, DGKI, GAREM2, SELENOM, ASPG, CAVIN3, PLPPR3, CCDC144A, CKMT1A, WNT3A, PSG2, REEP2, MTUS2, GNAO1, CALB2, GSTT2, TPSG1, HLA-DMA, ATP6V0D2, VILL, FBXW10B, ZKSCAN3, WIPF3, CHCHD5, ASIC4, MPP2, AIM2, ESR2, LYPD3, TFPT, WNT9A, SNX10, PCDHA10, COXFA4L3, PRPF31, KCTD12, ACTR3C, PTPRS, PARP11, PIK3CD, SLC5A4, PLCG2, IL18R1, TNNI3, GIPR, ST6GALNAC2, SEMA6B, STAP2, CAMK1D, ADRA2B, BST1, ITPRIP, CD177, ARK2C, MAP7D2, SLC12A5, RNF113B, ZNF454, RAB6B, MYLK4, ZNF418, HCST, SLC52A3, PLEKHG4B, C3orf18, SH3BP5, TNS1, KLHDC9, ARHGEF25, EPHX3, SYTL5, HEYL, DUSP10, NFIC, FAM221A, GNB4, THEM5, VASH1, ZNF879, MFAP2, SLC2A11, DZIP1L, PCDHA7, SNRPN, JAZF1, FUOM, EPDR1, SLC35F3, ZNF845, CD74, AKAP7, JUNB, PCDHA1, PLTP, ROR2, PTK6, NAAA, SLC8A2, CLIC3, EMB, MEIS3, DPYS, CHRD, LMO1, WBP2NL, JHY, CACNG4, PRKCG, TSPEAR, SYNPO, SLC4A3, FNDC11, EMID1, TINCR, ARMH4, L3HYPDH, HGFAC, NIPAL2, HCFC1R1, MATK, CD40, GSTT2B, CARNS1, LRRC34, ZNF22, SETD9, CSPG4, GALNT15, TTYH2, ZDHHC24, HLA-DPB1, SLC30A4, TCHH, PSEN2, CYB5R2, CDK5R2, TRIM61, SPMIP4, FUZ, ZBTB47, SERPINE1, SLC13A3, BEGAIN, HMOX1, PCDHB5, RAET1L, RGMA, SGPP1, FGR, P2RX6, GGTA1, MMP17, LRP3, EPHA10, DOK1, NFIX, MMP11, ROBO1, PRAF2, CABP7, KCNQ1, RAB42, PRDM16, EXD2, CDK15, FBN3, FKBP10, TAGLN, TMEM229B, PYY, GHDC, DIP2C, UQCC1, DNPH1, PCSK5, JAKMIP3, ARHGAP4, GLP2R, SAXO5, SOD3, POLD4, LMCD1

Column: Table_2.xlsx-GSE114647_down-symbol
Caption: DEGs of datasets GSE114647  Click here for additional data file
Genes (626): HAVCR1, FOXA1, KSR2, MALRD1, TMEM150B, PDGFRL, NTAQ1, SPRR1A, SPSB2, CXCL5, HNF1A, SPIC, ZFPM2, PLSCR2, CXCL1, CAMK2D, LAMA3, DDX53, ADH6, GAL, CX3CL1, SORL1, CKLF-CMTM1, GUCY1A1, HSD11B1, NHLRC4, PRMT6, NCMAP, LIPM, PLCB2, CXCL6, ARHGEF38, UGT2B7, C12orf56, PI3, PTGFR, MARK1, PRSS3, SHROOM2, KLHL23, TNFRSF21, SLC22A2, CLGN, KCNB2, PEX6, LRATD2, SLC7A2, FOXD1, NGEF, MICU3, C1orf105, SLC67A1, RASAL1, NCCRP1, TBK1, COL24A1, KCNK2, CNGB3, MUC13, RNF128, ST3GAL1, KCNAB1, BDH1, MUC22, ADAM22, VSIG1, BEX3, EGF, SLC8A1, UBR5, C1orf115, EXD3, KCNIP4, CYP2C18, ARHGEF35, VNN1, RIMKLA, CXCL2, SLC26A9, ELOVL7, HS3ST1, SLAIN1, C21orf91, ALDH5A1, MUTYH, TRIM15, KRT20, NPTX1, GNG2, F2RL3, DNM3, SORT1, DDAH1, EYA1, C9orf152, CD38, PMCH, CD163L1, SFTA2, DRP2, HDAC9, GPR15, TWIST2, HOXB6, FGG, IGF2, IGDCC4, CCDC18, DNAH7, NRP2, NALF2, LY75, F5, CNTN1, TXK, FNIP2, STK24, TOX3, MAGEE1, TLDC2, FAM24B, FZD5, SLCO1B3, MAGEC1, MAGEC2, RNF183, PRODH, HGF, HFM1, TFF2, MYOM2, FXYD2, GPR137C, BTG3, SERPINE2, LMO7, ANKRD13C, XDH, AK9, IGF2BP1, ERLN, GTF2H2, TRMT10A, ARSH, ISL2, CERKL, HABP2, HOXB2, BCHE, TRAF5, DLX6, SERPINE3, VEPH1, KRT15, ZPLD1, LRP2, COXFA4L2, CMTM1, APOH, NIPSNAP2, PLEKHA5, TMEM154, CPVL, AMY2B, GPX2, PGK2, EPHX4, KCNK1, TPRG1, ATOH7, HDX, MMP1, NMU, TSPYL5, SH3BGRL2, ACER2, TMPRSS11E, ANXA2R, SMARCE1, PTPRG, SLC44A3, NUDT19, CCDC169, ANKRD63, CHSY3, SRC, ST18, AMIGO2, EFR3A, CLIC2, LPAR5, MAML3, TNIP3, CD163, GNS, HNF1B, PARS2, PRKG2, ENOX1, ABTB3, RSPH4A, ABCC2, PKIA, FOXQ1, ZNF718, WDR17, IL1R2, CACNA1D, ZC4H2, AIF1L, TMLHE, TM4SF4, SLC39A8, CATSPER1, CD302, HYPK, NDC1, KITLG, RASSF10, SOX2, FOCAD, GPHA2, MTMR8, C8orf74, SERPINA4, HOXB8, SPRY1, EPS8L3, RRAGD, BCL2L15, TRIM31, ZNF280A, CEACAM18, TSPAN1, SULT1C2, BCL2A1, DYNC1I1, DDC, PPM1L, HPGD, LAMB1, CSAG1, CXADR, MAG, C12orf75, DEFB132, RGS22, ST8SIA4, MUC5B, PPP1R9A, ELOC, SMIM21, ORAI1, C4orf46, WASF3, RLN1, MMP10, WNT8B, VASH2, NUDT4, CCT6A, WDR31, GTSF1, RASSF6, TMEM156, TBX3, ITGB3BP, SLC16A10, TTC6, GJB2, SPARCL1, SLC6A14, ABCA13, GPRASP3, TRIM10, COL9A2, GPA33, DNAAF11, MIOX, ASAP1, PAPPA2, TRPC6, GDF15, PARD6A, PLLP, WDR72, C4BPA, PLA2G12A, TMPRSS4, RBM11, IYD, EGFR, TNFRSF10C, PLBD1, RADX, VIPR1, SPRR2E, PITX2, TCF24, GRB14, KLF5, OTUB2, HS6ST2, CHRM3, SIRPB2, RAD21L1, OS9, B3GNT3, ARMCX5, LGALS7B, SLFN12L, ECT2L, NKX1-2, BTC, HOXA2, ERMN, B4GALNT2, CYB5R5, METAP1D, RAB2A, PRKAB1, TAS2R38, ENPP4, FA2H, ETNK1, GABRR1, RCBTB1, CD48, PLCL2, HNF4G, TMC8, CRYZ, FREM2, RGS2, KLHL5, ZNHIT6, CD22, SPRR2A, TRNP1, IFI44L, ADAM28, DOK4, COL17A1, CCDC198, EGFLAM, LTBP3, BTBD19, HAP1, DAGLA, ABCD3, PDX1, DEFB4A, CCDC68, HMGB3, PNMA8A, TZMP1, PNMA2, FAM90A1, GALNT5, CDK4, PTAFR, MPRIP, ABCC3, VMA21, SRPX2, M1AP, KHDC1L, PTHLH, MAGEA12, CALB1, DLX1, LAMA5, BHMT2, GALNTL6, COL21A1, CISD2, RAB3B, LGALS12, HOXB5, PPP1R14A, SIGLEC12, CFAP144, HHLA2, MLLT3, FOXD2, SYNE1, MDP1, PI15, GRIA4, C1orf21, CH25H, SMIM2, POU4F1, VEGFC, NPFFR2, CBY2, NOX1, KRT23, MANSC1, SLC28A3, LCP1, CFAP68, ACSM4, GLRB, BIK, CAPZA3, KLRG2, NFKBIZ, TNFSF15, SCN9A, INKA2, MGAT4C, ERC2, SLFN11, OLIG1, PCDHAC1, TMEM164, INPP1, RLN2, ST3GAL5, SCN8A, INTU, ARHGDIB, CLVS1, CHD7, RASSF5, SH2D1B, EPHA7, BEST3, KCNMB2, INTS6L, HOXA1, SH3RF3, MTF2, CCDC7, HMGA2, RHBDL1, HOXA3, DSG1, GIPC2, THBS4, INAVA, TMEM45B, CHRNA9, COL28A1, CDK10, CCL20, NRXN2, RGPD2, RAB3IP, HOXA5, TBX2, LTK, DHRS9, SGK2, ETFRF1, KCNQ3, ARHGEF4, NAP1L5, STARD8, SPESP1, VWCE, ASCL2, MRGPRX2, CCDC148, EFR3B, SEC61G, PMP2, BAIAP2L2, RAB39B, BRDT, CXCL3, MASP2, TMED5, SEMA4A, LY6D, EBI3, XCL1, VAMP5, SPRY2, SHC4, DSG4, MAP2K6, IGFBP1, JMJD7-PLA2G4B, PLA2G4A, TLL1, TSPAN6, ZNF75D, SULF1, BCL2L1, AGAP2, CLTRN, MTTP, VOPP1, ERVMER34-1, CKAP4, SPATA6L, TMEM63A, SPDEF, SPMIP3, KRTAP4-1, AWAT2, RPS6KA6, RASA3, CLXN, DDX43, MAMLD1, ATP6V1C1, LANCL2, IL1B, PTX3, FOXD4, IBSP, CATSPERB, LGALS4, GOLGA8A, MAPK10, RPL9, DNAJC12, FER1L6, ANKRD18B, HOOK1, ATP11A, FGB, ELAPOR1, AGR2, TMEM120B, CYP19A1, CALHM6, UGT8, SLC2A13, DNALI1, FGD6, CIT, NALF1, HMGN5, VSNL1, ODAD2, PRKACB, MUCL3, STAU2, LHX9, CLNK, LRRC8B, DMAP1, BTF3L4, ASPH, EGLN2, ADORA1, CYRIB, GPR158, OOEP, CEACAM6, SDCBP, PLCB1, ALPK3, CNGA1, C5orf63, RAPGEF3, NEB, APOBEC1, MILR1, DDO, MYRF, SLIT2, PIK3AP1, ZFAT, CNTNAP3, BEND4, RAB38, OVGP1, DNAJB4, NUP62CL, KRT12, GJA3, CEACAM5, HOXB7, PTPN13, RAB41, SLC44A5, PCDHAC2, C12orf60, C4BPB, SLC22A3, CRISPLD1, MYRFL, GCHFR, RBM10, TMEM178B, NR5A2, GUCY1B1, PLAAT3, DYNLT4, RPE65, LRRIQ1, SP9, AZIN1, UBE2W, MAP3K15, LONRF2, GSTT1, MUC5AC, TBC1D30, H2AC25, IL20RB, SLC23A3, EOMES, CDC7, ABCA12, DSCAML1, CEACAM1, NOVA1, TNFSF13, GPR34, FEZF1, LGSN, ST6GALNAC5, ARHGAP25, GNG4, HGD, IL1A, KCNF1, AREG, IL36G, PIP4K2C

Column: Table_1.xlsx-GSE153183_up-gene
Caption: The names of the repository/repositories and accession number(s) can be found in the article/ **Supplementary Material**  DEGs of datasets GSE153183  Click here for additional data file
Genes (981): BLNK, KRT17, PRR15, KLHL30, MAFB, LMTK3, TRIM13, HSPB1, ZFYVE1, PDCD4, MAP1LC3B, CERS4, CEBPA, DTD2, IFIT1, TGFBR3, ABHD4, TACSTD2, TBC1D9, APH1B, LHB, GABRE, IGFBP3, NDRG2, NAP1L4, TTC14, OSR2, WNT9A, RHOB, RSRP1, SNTB1, PTPRU, A4GALT, ZBTB10, FAM78A, ZNF385A, MYO6, C22orf23, TVP23C-CDRT4, CHMP1B, GARIN5A, TMPRSS3, SCD5, GSDMB, SLC7A6, MKRN2OS, ALDH4A1, LIFR, C1orf115, PRDX6, NOXA1, RHBDF1, TLE1, CLDN1, LYN, GIPR, CPT1B, TUFT1, TMEM25, SPACA6, PJA2, IGIP, SLC47A2, RHOU, TMEM132A, SCD, LBH, PLEKHF1, RHOV, FGD3, NECAB3, STX7, UPK2, AHNAK2, SLC28A3, GYS1, CCDC28A, VIPR1, RCAN1, BCL2L11, DEGS1, CYP26A1, EVA1B, HBP1, PIP5K1B, HACD4, RAB5B, EIF4A2, PAQR7, ARMCX3, GLRX, GCLC, KCNJ13, LMTK1, SLC4A3, RAB43, SLC6A12, CDR2L, CLU, HIVEP1, INPPL1, ARHGEF37, MUC16, CAB39L, TFDP2, HERPUD1, PRKAR2B, CLSTN3, LTB4R2, AMOT, PNPLA7, BCL6, CITED2, CLIC5, LRP10, C1orf198, MICALL1, FOXO6, SFN, HCFC1R1, GOLGB1, ARL15, CDKL5, CTSF, HES2, BCAM, PRRG2, TBX2, TM7SF2, BICDL1, SERINC5, MAPK8IP3, DKK3, TCEAL9, CHRD, MAB21L4, C1RL, ATG9B, PLA2R1, BTN3A1, PLLP, RNF222, PLPP3, FAM53B, MTFR1L, PGPEP1, HSD17B14, JSRP1, C1GALT1C1, PRR15L, THNSL2, ASAP3, MATN2, LGALS9, CES2, FAM229A, MXI1, ARSA, LDB1, IFITM1, HCAR2, SLC4A8, AOPEP, PINK1, ACSS1, ZFAND5, PLEKHB1, CBLN3, SMPDL3A, LTB4R, MAGED2, NEURL2, FNDC11, TMEM86B, TCEAL8, CDKN2B, BNIPL, DBP, WWC2, VANGL2, PGGHG, ARL4D, ENPP5, BEX2, GRHL3, DUSP9, IL17RE, SLC38A9, L1CAM, FHDC1, ERBB3, CYP2J2, S100A4, NCKAP5L, STC1, CCN2, STAT3, BRICD5, MMRN2, JAK3, SALL4, GPRIN2, TGM1, STEAP4, FSTL1, ABCA4, FADS2, TNFSF4, CHD6, LATS2, GPNMB, ZNF703, CRIP2, ADAMTSL5, AGFG2, P2RX6, TTLL3, IL17RC, ARSD, C14orf132, B4GALNT3, NXNL2, SYNE2, RNF215, GPX3, FLVCR2, WIPI1, JUND, EDN1, LRRC4B, PALM3, KLC4, ADRA2C, ATP6V1B1, CYB5R1, TMEM45A, SLC16A13, C1S, H1-2, ADPRH, BAMBI, RGMA, PDGFD, KAZALD1, PTK6, KLF8, OTUD1, CYBRD1, NPTXR, AMOTL2, CLN3, PSAPL1, RNF103, KIAA0513, BLVRB, BMF, DNAJB2, SEC24D, CYP4B1, EID3, CMKLR2, HPSE, ADAMTSL4, SSBP2, CHPF, CYP4F3, TSC22D3, SUMF1, RABGAP1L, ALDH3A1, PPM1L, LAPTM4A, CEBPD, LIMA1, C10orf67, PLPP1, SOS2, EME2, ATP7B, SH3YL1, PLXNA1, DUSP16, CLDN23, SLC12A4, CLDN4, NSF, UBA7, GPR176, KLK5, SLC19A2, DHRS12, PLXNB1, C11orf52, PCSK6, VAMP1, VGLL3, VPS9D1, SAT1, ANXA8, ABHD16B, SCARB2, ISYNA1, SNX21, H2AC6, TRIM17, CIMAP1B, PAX8, MAP2, GPRC5C, CSPG4, PGAM2, LPAR5, ZNF581, RIMKLB, INPP5J, RABAC1, USP43, PRSS8, LCAT, MYL12A, ACHE, CCNG2, CDC42EP3, ZNF750, SLC40A1, SLC66A3, SLC25A42, RASSF5, MIB2, PPP1R15A, BEX3, GDPD5, LDAF1, GASK1B, NPNT, TMT1A, PRRT4, MXD4, TCN2, FOLR1, NOTCH1, EEIG1, TPRA1, PRICKLE4, MSMO1, FBXL8, MAN1C1, SOD3, TGFB3, SNCG, SAMD4A, KIFC2, HS6ST1, VAV3, EPS8L1, EFNA1, MEGF8, GABARAPL1, IGFL1, STS, CCL28, PCYOX1, NPY4R2, AMN, LMBRD1, SGSM1, PRICKLE1, ALDOC, LRRC24, RNASE4, TOM1, GATA6, DOCK11, SECTM1, ALCAM, STIM1, GLB1, CREBRF, CYB5R2, HSPB8, SERPINB2, GATA2, KCNK15, THBD, SYNGR1, GRN, PLEKHA6, MUC1, THAP8, INHBB, KREMEN1, STK38L, FCHSD1, THBS3, GLCCI1, CD59, ZNF358, BTNL9, BFSP1, DCAF6, MBOAT1, HMGCS1, TRAPPC6A, SH3BGRL, NUCB1, KCNG1, TMEM263, ULK2, PDK4, SLC9A2, VGLL4, GPR137B, PLEKHG6, EPB41L5, TMUB2, GNAI1, GDF15, USP11, PDE6G, IGFBP5, KANK1, GPX8, VTN, ATP6V1C2, ZNF219, GPR158, LMO7, TNNT2, TRIM29, FARP1, ABTB1, BKGD, FGF18, FOXN3, IRX6, CD82, GBP2, C2orf72, NYNRIN, PRCP, C4BPB, MAGED1, MPZL1, DUSP1, PCSK4, ZNF33B, ICAM5, LEMD1, FADS3, TCF7L1, LAMB2, CRIM1, RERG, SLC44A2, PPME1, NFKBIA, OLR1, FEZ2, CRY1, HUNK, MANBA, PPP2R3A, KLK7, PBXIP1, OPLAH, RTN2, CREB3L2, DLC1, SASH1, PHACTR2, PRR16, OCEL1, AHRR, TESK2, MTHFR, GPRC5A, DNAJC4, GPLD1, HIVEP2, AQP3, TBX20, TIMP2, IRF9, PTPN14, PLD3, TP53INP1, CPM, ID2, SH3TC1, TMPRSS13, OPTN, PARD6B, PDZK1, PELI1, CRELD1, SESN1, ITPR2, DEPP1, NR3C1, MOSPD3, KRT9, SLC29A2, APOBEC3B, SDSL, TOR1AIP2, VSTM2L, SLC41A1, ANKRD13A, SLC25A29, CD47, WFDC2, WDR45, GLI4, PIK3C2B, GAB1, NISCH, JPH2, GSTM3, SUSD6, MAN1A1, TRIM38, CRYAB, ZHX2, CDC42EP2, HHIPL2, ATF3, SCARA3, LTC4S, ITM2B, PTPN21, CERCAM, SYT7, MAGI1, YPEL3, DCLK2, F11R, STK38, RND3, RNF146, TBC1D1, RNF225, SRMS, SLC35A1, C1QL1, MYL9, CXCL17, RAET1G, LIMK2, PSG5, SLC15A2, CALCOCO1, H4C8, TMEM52B, ANXA6, RPL17-C18orf32, SLC27A1, UCP3, IL11RA, CGN, HFE, H3C6, ESPN, CRAT, ARHGEF17, IRF6, INO80B, SELENOP, TTC7B, PLEKHO2, HECA, SPP1, EPOR, GAB2, CITED4, DAP, BAG1, PPM1D, FBLN1, DTX4, ORAI3, RETREG1, BTG2, CALD1, TNFAIP1, TIMP3, TMEM150A, SHISA4, ADARB1, SLC26A11, TINCR, GPHRB, YIPF1, PEX6, OPN3, MYO15B, GRAMD2A, COL12A1, CILK1, H3-4, ARRDC3, CLIP4, SYNPO, DIRAS2, DEGS2, KRT4, TPPP3, ADIRF, PDE5A, LOXL4, ARHGAP18, RTL8C, ARHGAP4, CLIP2, CLIC3, MAP3K8, SLC22A23, ANXA8L1, TENT5A, LYNX1, KLK10, SLF2, NTF4, CYRIA, FBLN5, KLHL24, ANG, STARD13, SLC1A6, CPAMD8, CDA, IGSF23, CNGB1, FAM107B, CRIP1, IFI6, H2AC15, CCDC80, WWC1, OBSL1, ELF3, MYOZ1, ALPG, PNCK, HSPA2, UST, RILPL2, IFIT2, ABCC5, PTPN6, MINDY2, SLC46A3, ASAH1, NCK2, ALDH3B1, MBNL3, CES4A, ATP9A, FBXO44, GLS, JDP2, ITPKC, HELZ2, PIK3IP1, TUT7, CSF2RB, TSSK3, ZNF497, CROT, SLC7A8, WNT6, GHDC, CLCNKA, BCAS1, AGXT, NT5E, VPS18, EFS, SLC25A45, AAMDC, PIGZ, CELSR3, RAB11FIP4, MID1, ASS1, NECTIN4, SCRN2, SLC17A5, EDNRB, SLC35E2B, FOSL2, NBEAL1, QPRT, PUS10, STON1, IPMK, BTG1, FSCN2, UCP2, ECH1, RWDD2A, RNF144B, NDFIP2, AKAP12, ANKRD33B, TMOD1, ACCS, DRAM1, TACC1, GDPD3, SPATA25, ATP1B1, RNF224, SH2B2, SEMA5A, C6orf132, JMY, INSL4, MDGA1, GGT6, TLE2, ACYP2, LIMS2, USP53, ABCD1, HPS5, NFE2, RASGRF1, MEF2A, STAT2, NPY4R, HEG1, YPEL5, ICAM1, FBXO32, FOXO4, CLEC7A, IQCN, IFITM3, SWAP70, SPINT1, DHX58, APOD, ZNF462, SLC26A2, PLCE1, KRT13, SEMA3F, PARVA, APOL6, SHFL, ACP3, SPACA4, PMEL, ZNF362, CLIP3, TMEM86A, SLC35D1, SPSB3, TNFSF12, TAC3, XBP1, L3MBTL1, GGTLC2, DAG1, KRT14, PDE4DIP, VLDLR, NPHP3, SEZ6L2, OVCH2, CTIF, PPM1H, MIEF2, SLC16A4, SP6, USP2, FGFBP1, SLC31A2, HDAC5, EFHD1, NFKB2, CPNE8, MYH15, GREB1L, PDLIM1, TCP11L2, TP53INP2, RASSF2, TSPAN10, ING4, RGL3, MSLN, LTBP4, INAVA, IL1R1, RBBP8NL, TENT5B, SCIN, TMPRSS6, KCP, ALPP, CLDN3, SLC26A1, TJP3, GGN, SKP2, MFSD6, PRRC1, TNS1, NPAS1, TNNC1, MMP14, MEIS3, PDGFRL, U2AF1L4, PRKCH, RTN3, PHYKPL, TMEM198, BLACAT1, MAPK4, CD55, RAB40B, C1orf116, ALDH3B2, FOXN4, CRTAP, RAB17, SLC7A7, UBL3, SEMA3C, FOXB1, LDHD, NUPR1, RAB40A, LRP11, PELI3, PCMTD1, TMEM74B, BSDC1, APBB2, LRP1, SUN1, LYPD6B, SPIRE2, SLPI, PRSS16, ZNF33A, MNMIP1, PNRC1, INHA, SCX, MRAS, AJM1, ATP6V1E1, ATP6V0A4, LARGE2, H2BC21, GALM, HEATR5A, TMEM139, IDUA, SYT17, PLEKHH3, OPHN1, SDCBP2, ENPP4, PAQR6, SLC6A9, DAPP1, KLF4, GRPR, UBE2H, PKD1L2, KRT16, APOL1, DAPK1, PYROXD2, GADD45B, NTN4, ELOVL3, ACKR3, TBC1D17, STXBP6, NFKBIZ, ENTPD8, RXYLT1, CTSH, PDZK1IP1, SOX4, ZBTB42, TRIM4, CNFN, IGBP1, SQLE, SLC2A10, BPGM, PIK3AP1, ACE2, C2CD3, UPK3B, LYRM9, SELENOM, CTF1, PLA2G2F, KCNC3, ADPRHL1, OSBPL5, NAT1, RIN2, ACER2, CYP1A1, NRCAM, SERPING1, DGAT2, PVRIG, SHC2, H2BC5, GATA3, PNPLA3, FBXO2, EXPH5, NATD1, SMPD3, NPC2, TM4SF1, ZBTB18, GLI2, IGSF9, C1R, TMEM178A, VAMP5, SC5D, PSCA, SACK1E, DOK4, ADCY9, TCP11L1, CD24, GSTK1, CAPN5, P2RX4, MYH14, MDK, TRPM4, ATP8B1, AMT, ZNF580, ARID5B, SERINC2, PKD2, SAA2, ALDH5A1, SAA1, NDRG1, LZTS2, PMAIP1, HTRA1, PLCD3, COMMD3-BMI1, RGL1, DNAJB9, BTC, CUL7, IFITM2, NEDD9, OSBPL7, MEX3D, NOP53, GRAMD2B, SEC31B, ZNF467, ABCA5, WNT10A, SLC34A3, MEGF6, DAB2, C17orf100, MCEE, OGDHL, EVPLL

Column: Table_1.xlsx-GSE153183_down-gene
Caption: The names of the repository/repositories and accession number(s) can be found in the article/ **Supplementary Material**  DEGs of datasets GSE153183  Click here for additional data file
Genes (1128): OAS3, CENPW, TPM3, EMP1, FOXF2, ANXA1, NDUFB1, OIP5, EREG, DARS2, CCDC86, CDCA3, EEF1E1, MEMO1, CDIN1, PCED1B, RAI14, LRP8, HMGA2, PPIL1, DCAF13, PDCD2L, BICD1, TXNDC17, RAD51AP1, SPATS2L, CKAP2, C11orf98, KRI1, PTHLH, WDR74, PKIB, GAL, IPO11, TUBA1C, NOC2L, MRPL58, GLRX3, ALDH1A1, WNT7A, TIMM50, DNAJC15, KRT6A, HAT1, SCRIB, IFT56, MNAT1, INPP4B, RAB34, WDR3, DSCC1, NOLC1, HARS1, GABPB1, TRAPPC2L, SLC25A10, RAN, SCLY, IGF2, TNS4, BCS1L, CDC20, CD44, FAM43A, METAP1D, RRP15, EIF2S1, F12, PHB1, G2E3, ID1, SLC45A3, BCCIP, PLEK2, PIH1D1, RPP25, STEAP1B, BUB1, EPHB2, CPNE7, STEAP1, CCNB1, PPM1G, MRPS23, TANC2, ETFB, EPHB6, HOXC11, KLK9, CPA4, MT2A, ANLN, ACOX2, PARP2, IGFBP2, TMPRSS4, E2F8, COL4A6, KIF20B, MEST, HYPK, PPAN, KREMEN2, GPX2, PTTG1, PAICS, SPAG5, MIX23, SLC27A2, CCNYL1, R3HDM1, COA7, PALD1, SNRNP25, POP1, CA2, SUV39H1, MZT1, LGALS9B, DNPH1, NDC1, MORN4, RBBP8, NPM1, RPF2, ABCC4, TANGO6, ZWILCH, PITX1, SAMD9, PSRC1, HIPK2, ZNF121, RMI1, NRARP, WDHD1, SEC14L2, UACA, COPRS, POLR1G, PRIM1, KIF23, RGS7, BUB3, NDUFA12, HNRNPAB, CD68, TBC1D31, ESCO2, HMMR, COQ2, CDCA7L, GINS3, CENPI, GINS4, CGAS, CYC1, CKAP5, NOP16, CHAF1A, CHEK1, FANCD2, LBR, RACGAP1, KIF4A, BARD1, NMB, CDKN2D, TNC, RAD54B, TICRR, THBS1, NASP, MRPL47, LSM3, ERCC6L, YWHAE, TFDP1, SLC25A15, PSMA7, EZH2, ITGA6, TM4SF19, SLC19A1, NRP1, ROR1, CCT2, QTRT1, NCAPG2, THSD4, SLC18B1, CDCA7, MRTO4, HGH1, NUP107, SSRP1, IPO5, HS6ST2, CCT6A, ODF2, UQCC3, SFRP1, INCENP, RUMY4, NF2, PODXL, SERPIND1, EIF4EBP1, TUBGCP3, SLC7A11, CARD10, HASPIN, NDUFC1, ITGB5, KIF11, KLK6, EXOC6, SMC2, FEN1, ARNT2, FARSB, SLC7A5, TAF1A, KPNA2, CDKN2A, RRM1, NUP188, AMD1, NR0B1, ADSL, ZNRD2, TIMM21, AARSD1, GSTO2, ANXA3, TFF1, MCUB, ASPM, DNAH14, ERFE, SRPX2, PIF1, SNRPA1, PPP1R14B, POLR2G, SPOCK1, HAUS7, SERBP1, MCM5, GINS2, LPAR1, HAS3, ACTL6A, RASA1, CSTF2, KNSTRN, SRM, HSP90AA1, ELK3, DOCK10, EIF3J, IL1R2, PHLDA1, GPHN, PMEPA1, AK4, TRIM14, IPO4, DCPS, SERPINE2, SAP30, CAVIN3, RNF145, MOK, CCT7, ATP5PD, IGFN1, LDHA, EGR1, PKN1, MRPL20, VRK1, DUSP7, MARCKSL1, SRPRB, DDX21, HNRNPM, NDUFS6, UPP1, SNRPB, IMMP1L, ATAD2, NUCLEOLIN, DNMBP, GTF3C6, IGFBP6, VDR, LYRM1, IARS1, SUV39H2, MPHOSPH6, FAH, SPRY4, BOLA3, SF3A3, RRS1, UHRF1, THOP1, CLCF1, DEPDC1, SAPCD2, EXOSC9, WRAP53, SHC3, OGFRL1, DPYSL2, TNFRSF18, EFNB2, ALYREF, HELLS, NCAPD3, FRG1, SPRR1A, UBE2S, RFC5, EIF3B, NDUFAF4, SH3BGRL3, PDLIM7, ITGA2, RGS20, GPATCH4, SNRPG, DBF4, FOSL1, PINX1, TNFAIP3, HMBS, TEX2, PSMB2, ABCE1, PACSIN3, MRPL3, KIF20A, GEMIN4, PSMG1, ABCC2, SPA17, TUBB3, MTHFD2, ADORA1, CENPQ, MIS18A, TIMM8B, ABCC3, TRIP13, SEMA6B, H1-10, SOX9, MRPS34, AHR, SACK1A, EPB41L2, SLC25A19, GMDS, SPRY2, FOCAD, RAP1GDS1, GLB1L2, POPDC3, LDLR, CENPE, BRI3BP, IGFBP4, NCAPG, MCM2, NDUFAF8, EBNA1BP2, AKR1B10, NOP56, MORN2, DDX39A, STEAP2, VAMP7, DTD1, DRC8, POLR3G, RPS6KA4, DYNC2I2, SLC25A32, MALL, UTP4, HDGFL3, CHEK2, KIF2C, ANKRD2, KIF22, HYLS1, TUBG1, DNAAF5, RUVBL1, XDH, TMEM107, KPNB1, AMN1, SACK1D, CDCA2, SPAG1, NUDC, POLA2, TNFRSF10A, PSAT1, PBK, HPRT1, CHAF1B, TEDC1, PRMT3, CDCA4, HNRNPA2B1, RECQL4, PTPRK, USP1, NUDT4, BORA, KCNK2, SF3B3, MSANTD3, AK2, TPI1, CLSPN, RGCC, LRRC59, ZNF787, UTP20, ST3GAL1, NDUFAF2, AGR2, TK1, PSMC3IP, DPP9, AIMP2, TRA2B, CDC25C, MAP3K5, DLGAP5, TMEM171, UCHL5, HADH, PUS7, LRRC40, STK17A, ATAD3A, RPS26, CYCS, EIF4A1, PSMD14, PNP, SKA3, DCTPP1, MAP4K4, CAV1, PPA1, PSMD2, TFPI, CMC2, CENPL, TXLNG, CCT5, ECT2, TRAIP, ASPH, SSX2IP, TXNDC5, KDM1A, NETO2, ME3, TTC27, CEP55, ATAD3B, RPS29, LAT2, LRRC8D, TGFBR2, EMG1, DTL, MICAL2, HMGB2, SPRR3, CENPK, ACOT7, RIBC2, HOXC13, LAS1L, PFKP, RALB, CTPS1, SASS6, MTFR2, COL4A2, MGAM, FAF1, POLR2D, HSPE1, RPL39L, CST6, TM7SF3, VANGL1, CHAC2, AFAP1, ANP32B, PA2G4, PARPBP, CHD5, DNMT1, TIMM10, KYNU, NSD2, TONSL, PRC1, LMNB1, MRPL42, NDC80, TOX2, PPP5C, NUP210, TACC3, PRTFDC1, PIGL, DONSON, WDR43, IMP4, FKBP3, RPS24, PPIH, AURKA, ZBED2, ENTR1, MET, POC1A, MTHFD1L, CTSC, UQCC2, SPC24, FBL, MAP7D3, EIF2B3, ECE2, BIK, DHFR, BMP6, SHCBP1, RPL36, AOX1, WDR62, PDAP1, CDC25A, PFAS, PIMREG, H1-0, CENPP, HSD3B1, MFSD2A, DCLK1, BLM, URB2, CSTA, FLNA, NUP155, ETV5, CKS1B, WDFY2, ASF1B, ANAPC7, CLMB, TIMP4, CEP128, CTU2, C9orf40, CENPF, PRMT5, RRP36, NCAPH2, SLC25A13, ADORA2B, PKP2, GGCT, EME1, MCM7, COQ3, ARL14, CENPN, SIGMAR1, FAM216A, TRIB2, CAD, S100A9, METRN, TMEM158, SCLT1, LDHB, PLK1, MT1X, ESPL1, SURF2, NAA20, FH, CCNA2, EIF3C, DKC1, BCL2L12, LMNB2, NUP205, TCN1, INTS13, KRT7, DKK1, CAV2, TYMS, PFDN2, CSE1L, TIAM1, STC2, ELOVL6, CLN6, CUEDC1, SPRED1, GMNN, MANSC4, DBF4B, KLC1, CFAP263, NOP58, MCM6, SDF2L1, IFRD2, STK39, PADI2, ZWINT, THAP12, DEPDC1B, ABAT, POLD2, TMPO, ATL2, GART, HOMER3, ANXA10, RBL1, SKA2, ALG8, CCDC85B, CD58, BMAL2, AGPAT5, NCAPD2, FAM81A, CCNB2, CDC6, GTSE1, NEIL3, RAD51C, EPHA2, MYO18A, PKMYT1, RFC2, FYB1, FOXJ1, UBALD2, COMMD1, TTF2, FKBP4, NCEH1, MCM10, SUPT16H, INHBA, CDT1, PJA1, BHLHE41, DRAP1, HJURP, GRWD1, TGM2, RFC4, TTC4, JAG1, SOX15, KIAA0586, CCT3, ODC1, S100A8, FIRRM, DTYMK, EMC9, TLR6, DIAPH3, EFHD2, MRPL39, FANCA, FJX1, UBE2C, NTMT1, ARSB, TUBA4A, EEF1D, PPIF, ATP5MC1, PAK1IP1, PLK4, DPYD, MEIS2, NINJ2, POLE2, NUSAP1, ORC1, MRPL1, CDC45, MYBL2, ITGB3BP, AEN, ITGA3, KCTD1, JPT1, PUSL1, DHRS9, CAMKK1, SMS, KNTC1, AMIGO2, GPAT2, RRP1, XRCC3, EIF4G2, EIF5AL1, MYEOV, RANGAP1, DUS3L, MELK, FANCI, ILF2, GMPS, POLQ, NOC3L, P2RX5, DHTKD1, ADCY3, WDR4, GSTO1, UCHL1, MRPL40, SLC48A1, BAG2, TPRKB, HIGD1A, TSR1, BRIX1, CDCA5, KNL1, ENO1, UBA2, BOP1, PSMA3, NAA15, CCT4, CHPT1, PRR7, TPX2, PSMD11, HAUS8, CLTB, TEDC2, POP5, ME2, MST1R, CTNNAL1, DDX11, MRPL37, MRPL38, FRMD6, TFAM, CAPN8, MKI67, UBE2T, TGFBI, SRSF3, CENPA, LPCAT2, MAFF, TMA7, RNASEH2B, GNG4, GADD45GIP1, SFR1, SIRPB2, TUBA1B, TNFRSF11A, PRKCA, SPRED2, SNRPF, NOL11, ANP32E, HMGN2, DIO2, AREG, CSGALNACT1, IER5L, SSBP1, ATP5ME, HNRNPH3, FOXC1, H2AX, TBC1D4, LAMA4, EIF5A, CHCHD3, MTHFD1, TMEM209, TIPIN, TMEM38B, PNO1, HIVEP3, UBASH3B, DPCD, EMP3, DCBLD2, COPS6, DEFB1, TRAP1, FOXM1, POLR1B, PHGDH, IPO9, INAFM2, UBE2G2, SMC4, NUP37, DDAH1, FBXL6, PEG10, NUP35, CHD1L, FBXO5, PPARG, MTFP1, CHRNA5, MBNL1, HACD1, OLFML3, STMN3, CASK, RUMY2, GINS1, PAM16, CA9, NEK2, CIT, PDSS1, CKAP2L, VEGFC, DDIAS, PGAM1, PHF19, PITRM1, NTHL1, WNK2, DUSP6, HAUS1, MRPL18, KRT18, ZNF551, PAXX, PRSS2, SLIRP, CKS2, HMGB1, POLA1, CPNE2, MRPL4, ANKRD1, SNRNP40, NAA50, STMN1, POLR2L, RRP1B, RUVBL2, ARHGAP19, TEX30, EXO1, C1QBP, LYAR, MCM8, CENPV, SGO2, PRMT1, LETM1, MRPL50, TMEM156, RANBP1, TTLL12, KIF18B, SAE1, RPP40, WFDC3, POLE3, XRCC5, MON1A, NPM3, UCK2, PRR11, ORC6, CHST11, NRGN, XTBD1, IRS1, CYP27C1, EXOSC8, ARHGAP11B, CENPH, NME1, TIMM8A, COTL1, ANP32A, FKBP5, MCM3, SPHK1, MRPS17, GPSM2, PSMG3, RPL35, TOP2A, TLCD3A, YARS1, IQGAP3, KLHL2, ETHE1, CENPM, CDC25B, PHPT1, PRSS3, DLST, TOMM40, APOO, ETV4, POLD1, SLX9, ELP4, RABEPK, ITGB6, EXOSC2, ATF5, RFC3, NGF, COPS3, UCHL3, C1QTNF1, HSPA8, CUTA, EEF2KMT, NUAK1, SIVA1, POLR3K, AADAC, PUS1, TNFRSF12A, ADISSP, HNRNPH1, CCDC34, TELO2, LRR1, BHLHE40, STRA6, RRM2, PDCD5, SNRPD1, CDK1, MRPL24, KRT6B, LSM6, WDR76, CENPU, XRCC2, TMEM14A, MAD2L1, GNPNAT1, GCAT, SLC20A1, S100A2, NOP2, MLKL, VEZF1, LIN9, TTL, RAD54L, MND1, LIF, SPRR1B, TOMM5, TCP1, C2orf69, NOP10, WARS1, OSBPL3, HMGB3, SLC7A1, UBE2E3, ABCF2, TUBB4B, PCLAF, ELL2, EIF2B2, GEMIN6, KIF18A, TTK, HPCAL1, PLCXD2, NUF2, PCNA, NDUFB3, ANAPC11, CARS2, MRPL12, RELT, GAS2L3, DDX10, STAMBPL1, ERO1A, CDC7, NOG, MRPL11, NCAPH, SH3TC2, CIP2A, SAAL1, HSPD1, NSMCE1, TCOF1, HS3ST1, AXL, XRCC4, PXMP2, TROAP, IER5, CCND1, MRPS10, ANKRD22, BPIFA1, KIF15, DNAJC9, SPDL1, TMSB4X, PARVB, IRAK1, SOCS3, CMSS1, MAT2A, HNRNPL, NAA10, RUNX2, TRIM59, ERRFI1, LDLRAD3, USP10, WDR75, RPP30, MOCOS, UTP11, CDCA8, SERPINB6, LAMC2, STIP1, HMGA1, TFPI2, ACP7, LIPG, SQOR, MZT2A, PTBP1, CCNF, CEP85, HPDL, VGF, BRCA1, SGO1, TFAP4, DUSP2, NTAN1, TXN, SIRPA, DUSP4, TIPE1, VDAC1, PSPH, MMD, BUB1B, AURKB, CEACAM6, UGDH, CKLF, UBE2N, MNS1, HPGD, SLCO1B3, CLPP, BZW1, EIF4E, SNRPC, CDKN3, RUMY1, RRP9, LTBP2, PRELID1, ACSL4, H2AZ1, PDK3, ILF3, PFN1, PNPT1, ANO1, PSMC3, WDR77, SLC43A3, SLC9A7, KIF14, GEMIN2, AP2S1, BIRC5, MRPL21, NRP2, RNASEH2A

Column: Table_3.xlsx-univariateCOX-gene
Caption: = 20 from TCGA database (18, 19). As the univariate Cox analysis listed in **Table S3**  Persister genes shown with significance (p < 0.05) selected by univariate COX analysis  Click here for additional data file
Genes (6): MEIS3, GADD45B, PDLIM1, SYNPO, LYNX1, P2RX6
